Paper: PMC8767716
Source: Rummagene, which extracts columns of genes from supplementary tables. Genes are given as human symbols even where the study used another organism, and not in the table's order.

Column: 12863_2022_1024_MOESM2_ESM.xlsx-S3-Expression_relationship_between_m6A_and_lncRNA_in_the_CESC_cohort
Caption: Additional file2: Table S1: Each sample in the CESC cohort is divided into two clusters based on cluster analysis. Table S2: m6A and lncRNA genes derived from the CESC cohort. Table S3: Expression relationship between m6A and lncRNA in the CESC cohort. Table S4: Clinical characteristics of each sample in the CESC cohort. Table S5: Tumour microenvironmental characteristics of each sample in the CESC cohort. Table S6: Tumour microenvironment stromal score, immune score, and total tumour microenvironment score for each sample in the CESC cohort. Table S7: Construction of an independent prognostic model for the CESC cohort: factors and coefficients. Table S8: Survival time and survival status, lncRNA coefficient, risk score, and high/low risk classification for each sample in the CESC cohort
Genes (14): YTHDC1, FMR1, RBM15B, RBM15, LRPPRC, METTL3, FTO, IGFBP2, ZC3H13, RBMX, METTL16, VIRMA, HNRNPA2B1, YTHDC2
